Paper: PMC3759173
Gene lists read by software from the paper's tables and supplementary files (Rummagene). Names were converted to human gene symbols, whatever the organism studied; row order is not kept.

Column: cancers-03-02827.nxml--Group_1
Caption: The most strongly affected transcripts within the microarray analysis are summarized in **Table 2**  Top-regulated transcripts. Genes that are regulated in both, non-infected (Group 1) and infected (Group 2) glioma cells, are highlighted (bold)GeneMAGEA4HLA-DQA1HMGA2SNAI2/SLUGPLA2G7HLA-DRB1VAV3IGFBP7KYNULY96CPEZFPM2NTN1HAPLN1FOXP2KCNA2DPYSL4TNFRSF17EPB41L4BTSC22D3
Genes (19): CPE, BGN, RFLNB, ZFPM2, FHL1, HAPLN1, TYRP1, MAGEA4, KCNA2, C3, HLA-DRB1, CKMT1B, CSTA, ABAT, GDF15, IGFBP7, HLA-DQA1, FOXF2, RPS6KA2

Column: cancers-03-02827.nxml--Unnamed_2
Genes (19): TSC22D3, LY96, ZFPM2, TNFRSF17, DPYSL4, VAV3, KCNA2, NTN1, IGFBP7, MAGEA4, CPE, FOXP2, HLA-DQA1, PLA2G7, HLA-DRB1, HAPLN1, EPB41L4B, HMGA2, KYNU
